Gene lists read by software from the paper's tables and supplementary files (Rummagene). Names were converted to human gene symbols, whatever the organism studied; row order is not kept.

Genes (11): ANGPT2, BCL2L11, CXCR2, FOXP3, GJA1, IL10, PTEN, PTK2, SIRT1, VAMP8, WNT3A
Column: v1.xml-Table_1-Target_s

Genes (24): ABLIM1, ATG2B, BAX, BDKRB2, CASP1, EDNRA, FASLG, FGF1, FOS, GAB2, HEY2, IL1R1, IL6, LITAF, MAPK1, MDM2, PIK3R2, PTEN, SERPINE1, SRCIN1, SRF, TAB2, TF, TP53
Column: v1.xml-Table_2-Target_s

Paper: PMC13513252
